Paper: PMC11153567
Source: Rummagene, which extracts columns of genes from supplementary tables. Genes are given as human symbols even where the study used another organism, and not in the table's order.

Column: 41598_2024_63679_MOESM1_ESM.xlsx-GRCh38-v1_7_anno_bcb4b44858d64b-Unnamed_18; 41598_2024_63679_MOESM1_ESM.xlsx-GRCh38-v1_7_anno_bcb4b44858d64b-Unnamed_20
Genes (10): PIK3CA, ESR1, SIVA1, TP53, AKT2, SYNE2, KCNMB3, ESR2, AKT1, GATA3

Column: 41598_2024_63679_MOESM2_ESM.pdf-10-Gene
Genes (6): AKT2, ESR1, GATA3, ESR2, TP53, AKT1
